Paper: PMC6658141
Gene lists read by software from the paper's tables and supplementary files (Rummagene). Names were converted to human gene symbols, whatever the organism studied; row order is not kept.

Column: pntd.0007559.s007.docx-0-; pntd.0007559.s006.docx-0-Target
Caption: of chlamydial infection or clinical disease (F0, P0) at any of these five time-points (**S6 Table**)  Estimated fold changes (FC) with their respective p-values comparing the expression of each gene between the combined first three time-points (1, 2 and 3) before MDA and separately time-points 4 and 5 (three and six months following MDA treatment), in 122 individuals who were free from infection and disease (F0, P0) at all 5 time-points.Results are ordered by Fold Change (FC) in pre-MDA time-points vs. time-point 4. Benjamini and Hochberg approach was used to adjust for multiple comparisons, in order to control the false discovery rate <5%, only tests with a p-value <0.035 are considered statistically significant.(DOCX)  Click here for additional data file
Genes (47): MUC4, CD274, IDO1, CCN2, IL19, GAPDH, SOCS3, IL21, CDH2, S100A4, ALOX5, VIM, FGF2, DEFB4A, MZB1, CD247, CCL20, SERPINB4, TGFB1, CXCL13, IL6, MMP12, MUC7, IL22, MUC5AC, MUC1, IFNG, MMP9, CXCL8, NCAM1, DUOX2, IL12B, IL17A, IL1B, SPARCL1, SOCS1, IL10, IL23A, NCR1, CCL18, PDGFB, CXCL5, S100A7, CCL2, CDH1, MMP7, PTGS2

Column: pntd.0007559.s005.docx-0-Target
Caption: mean ΔCT were larger when the analysis was not adjusted for C. trachomatis infection (**S4 Table**)  Estimated Fold Changes (FC) with their respective p-values comparing the expression of each gene between the combined first three time-points (time-points 1, 2 and 3) before MDA and time-point 4 (three months after MDA), not adjusted for C. trachomatis infection.A FC of >1 indicates increased expression of the gene at time-point 4. Random effects multivariable linear regression of all individuals (first panel), untreated only (second panel) and treated only (third panel). The final column (p-value for interaction) provides evidence as to whether the fold change from before to after MDA is different in the treated and untreated groups. Results are ordered by FC of ‘‘All” individuals. Benjamini and Hochberg approach was used to adjust for multiple comparisons, in order to control the false discovery rate <5%, only tests with a p-value <0.035 are considered statistically significant.(DOCX)  Click here for additional data file
Genes (45): CCL2, MUC7, MMP7, IL22, CCL20, MMP9, CDH2, CCN2, IL12B, IL19, SOCS3, MUC4, CCL18, SOCS1, VIM, GAPDH, MMP12, CXCL8, IL10, CD274, NCR1, IL1B, PDGFB, TGFB1, IFNG, IDO1, MUC5AC, ALOX5, CD247, NCAM1, IL21, IL17A, SPARCL1, DUOX2, MZB1, PTGS2, IL6, FGF2, CDH1, IL23A, S100A7, MUC1, S100A4, CXCL5, CXCL13
